Paper: PMC6892529
Gene lists read by software from the paper's tables and supplementary files (Rummagene). Names were converted to human gene symbols, whatever the organism studied; row order is not kept.

Column: pone.0225886.s006.xls-SampleOutput-Unnamed_1
Caption: RELATED TO UBIQUITIN1 (RUB1) Cq values, identified as ideal reference genes with NormFinder [70–72] (**S6 File**)  NormFinder candidate reference gene input and output.(XLS)  Click here for additional data file
Genes (13): GAPDH, ATP5F1B, TPT1, TMBIM6, RPS13, UBB, S100A6, HSP90AB1, UBC, ACTB, RPS23, FLOT2, CFL1
